Source: Rummagene, which extracts columns of genes from supplementary tables. Genes are given as human symbols even where the study used another organism, and not in the table's order.

Genes (1645): AAR2 ABCA13 ABCD3 ABI3BP ABLIM1 ABRACL ABRAXAS2 ABTB3 ACADM ACBD6 ACOT12 ACP3 ACSL1 ACSM1 ACSM6 ACSS3 ACVR1B ACVR1C ADA2 ADAM12 ADAM22 ADAMTS15 ADAMTS17 ADAMTS18 ADAMTS20 ADAMTS5 ADAMTSL1 ADARB2 ADCY2 ADCY5 ADD1 ADD2 ADGB ADGRA3 ADGRB3 ADGRD1 ADGRG6 ADGRL2 ADGRL3 ADH6 ADK ADRB1 AFDN AFF3 AFG2A AGBL1 AGBL4 AGMO AGO4 AGPS AGR2 AHCYL2 AIG1 AIM2 AKAP11 AKAP12 AKAP19 ALAS1 ALDH1A1 ALDH1A2 ALDH1L2 ALG14 ALK AMOTL1 AMPH AMY1C ANAPC1 ANK1 ANK3 ANKAR ANKFN1 ANKRD17 ANKRD18B ANKRD26 ANKRD28 ANKRD31 ANKRD44 ANKRD7 ANKS1A ANKS1B ANKS6 ANO3 ANO5 ANO6 ANP32D ANXA1 ANXA11 ANXA13 ANXA2 ANXA5 AP3S1 AP4S1 APBB1IP APBB2 AR AREG ARFGEF2 ARHGAP10 ARHGAP12 ARHGAP18 ARHGAP20 ARHGAP21 ARHGAP35 ARHGAP6 ARHGEF3 ARHGEF37 ARID1B ARID4B ARK2C ARL14EPL ARL15 ARMC9 ARNT2 ARPC1A ARPC5 ASAP1 ASB3 ASCC1 ASTN1 ASTN2 ATF7IP2 ATL1 ATP10B ATP11B ATP1A1 ATP2A2 ATP5PO ATP8A2 ATP8B4 ATXN7L1 AUTS2 AVPR1A B3GAT2 B4GALT6 BACE2 BACH2 BANF2 BAZ1A BBX BCAS1 BCAS4 BIN2 BLNK BLOC1S2 BMAL1 BMP2 BMP2K BNIP5 BRAF BRINP1 BRINP2 BRMS1L BTD BTF3L4 BTLA C10orf120 C16orf89 C16orf96 C17orf113 C1GALT1 C1RL C1orf87 C4orf54 C6orf118 C9 CA10 CA13 CA5A CA8 CAB39 CABIN1 CACHD1 CACNA1C CACNA1D CACNA2D3 CACNA2D4 CACNG1 CACNG5 CADM1 CADPS CADPS2 CALN1 CAMK1G CAMK2D CAMTA1 CANX CAPZA2 CARD10 CARD18 CASC3 CASP14 CASP7 CASR CAST CATSPERT CAV2 CBFB CBLB CC2D2A CCBE1 CCDC149 CCDC158 CCDC18 CCDC181 CCDC185 CCDC196 CCDC3 CCDC30 CCDC83 CCDC85A CCDC91 CCM2 CCSER1 CCT6B CD46 CDC42 CDC42BPA CDCA7 CDH10 CDH12 CDH13 CDH18 CDH23 CDH8 CDIN1 CDK15 CDK19 CDKAL1 CDKN1B CDYL CELA2A CEMIP2 CENPP CEP128 CEP162 CEP78 CERT1 CFAP210 CFAP299 CFAP95 CFAP97D2 CFTR CHCT1 CHD6 CHEK2 CHN1 CHRDL1 CHRM3 CHRNA1 CHRNA9 CHRNB3 CHSY3 CHTOP CIMIP2B CIMIP6 CIT CKS2 CLASP1 CLDN17 CLEC16A CLEC3B CLK4 CLNS1A CLYBL CMC1 CMKLR1 CMTM7 CNBD1 CNGA3 CNGB3 CNIH3 CNKSR2 CNNM1 CNOT7 CNTN3 CNTN6 CNTNAP2 COA1 COG2 COL14A1 COL19A1 COL24A1 COL25A1 COL4A1 COLEC12 COLQ COPB1 CORO2B COX10 COX7A2L CPAMD8 CPAP CPED1 CPNE4 CPNE5 CPO CPS1 CPXM2 CRACR2A CRB1 CREM CRPPA CRTC3 CRY2 CRYAB CRYGD CRYL1 CSHL1 CSMD1 CSMD3 CTBS CTHRC1 CTIF CTNNA2 CTNNA3 CTNND1 CTNND2 CUBN CUL1 CUL4A CUL5 CUX2 CXCR4 CYBRD1 CYP20A1 CYP39A1 CYP7B1 CYYR1 DAB1 DAO DCAF1 DCAF10 DCBLD2 DCC DCDC1 DCLRE1A DCP1A DDO DDX4 DDX50 DEFB126 DENND1A DENND2B DENND6A DEPTOR DERA DET1 DEUP1 DGKD DGKH DGKI DHX15 DIAPH3 DIP2B DIP2C DIPK1A DIS3 DISC1 DLEU7 DLG2 DLGAP1 DLST DMXL1 DNAAF11 DNAH8 DNAH9 DNAI4 DNAI7 DNAJA2 DNAJB1 DNAJC1 DNAJC15 DNAJC16 DNAJC6 DNER DNM3 DNMT3L DOCK10 DOCK2 DOCK5 DOCK9 DOK5 DOP1B DPH5 DPP10 DPP4 DPP9 DPPA4 DPY19L2 DPY19L3 DPYD DPYS DRC11 DRC7 DRD3 DSCAM DSE DSG3 DSTYK DUSP10 DYNC1H1 DYNC1LI1 DZANK1 EARS2 EBF1 ECPAS EDAR EDEM3 EDIL3 EED EEF1A1 EEF2K EEPD1 EFCAB12 EFCAB13 EFCAB5 EFHB EFHC1 EFHD1 EFNA5 EFR3B EGFR EHD4 EIF1AX EIF2B3 EIF3E EIF4A3 ELAPOR2 ELAVL1 ELAVL4 ELF3 ELMO1 EMC2 EMCN EMSY ENPP6 ENTHD1 ENTREP1 EPB41L4B EPDR1 EPHA10 EPHA3 EPHA5 EPHA6 EPM2A ERBB4 ERBIN ERCC6 EREG ERG ERP44 ESR1 ESR2 ETV1 EVI2A EVI5 EXOC2 EXOC4 EXOC6 EXOSC1 EYA1 EYA2 EYS EZH2 F13A1 FAIM FAM107B FAM117B FAM124B FAM149A FAM185A FAM186B FAM187B FAM216B FAM222A FAM227B FANCM FARP1 FARS2 FARSB FAS FBXL2 FBXL7 FBXO27 FBXO9 FBXW12 FBXW4 FBXW8 FCF1 FCHSD2 FDCSP FGF12 FGF7 FGL1 FHIP1A FHIT FHOD3 FIGN FILIP1 FILIP1L FLRT2 FMN2 FMNL3 FN1 FNBP1 FNBP1L FNDC3A FNTB FOXF2 FOXP2 FRAS1 FREM3 FRMD4B FRMD6 FRY FSCN1 FSHR FSIP2 FTO FUT8 FYN FZD6 GAB1 GABBR2 GABPB1 GABRB2 GABRR2 GADL1 GALNT10 GALNT2 GALNT8 GALNTL6 GALR1 GAN GAREM1 GATM GBA3 GBE1 GCNT1 GDPD1 GFM2 GHR GIGYF2 GIT2 GJA1 GLIS1 GLIS3 GMDS GMNC GNA13 GNAI1 GNAL GNAO1 GNAQ GNB1 GOLGA8B GOPC GPAM GPAT3 GPC5 GPC6 GPD1L GPNMB GPR12 GPR139 GPR37 GPR39 GPR87 GRAMD1B GRB10 GRB14 GRIA1 GRID1 GRID2 GRIK1 GRIK2 GRIN2A GRIN2B GRIN3A GRIP1 GRK3 GRK4 GRM5 GRM7 GRM8 GRPEL1 GRPR GRXCR2 GSK3B GTF3C3 GTF3C5 GTSE1 GULP1 HABP2 HACD1 HACD3 HADHB HAPLN1 HAT1 HDLBP HEATR5A HEPHL1 HERPUD2 HFM1 HGD HHAT HHIPL2 HHLA2 HIF1AN HIKESHI HLF HMCN1 HMGCLL1 HMGN3 HNF4G HNMT HNRNPC HNRNPCL1 HNRNPUL1 HOMER1 HOMEZ HOXA3 HOXD10 HPSE2 HS3ST1 HS3ST4 HS6ST2 HS6ST3 HSD17B4 HSPA12A HSPB3 HTR1A HTR4 HTT HUNK HYCC1 ICA1 ICE1 ICMT IDH1 IFI44 IFNGR1 IFT52 IFT81 IFT88 IGF2BP2 IGFBPL1 IGSF11 IKZF4 IL13RA2 IL16 IL17RA IL18 IL1RAP IL1RAPL2 IL22RA2 IL2RA IMMP2L IMMT INHBA INO80 INO80C INSC IPO5 IQCH IQSEC1 IRAK1BP1 IRF4 IRS1 IRX1 ITGA9 ITGBL1 ITPR2 ITSN2 IWS1 JAG1 JAK2 JAK3 JAKMIP2 JPH3 KALRN KANK4 KANSL2 KAZN KCMF1 KCNA3 KCNB1 KCNC1 KCNC2 KCND2 KCNE4 KCNH5 KCNIP1 KCNIP3 KCNIP4 KCNK2 KCNMA1 KCNN2 KCNS3 KCNT2 KCTD1 KCTD8 KDM2B KDM5B KDM5C KHDRBS3 KIAA0319 KIAA1217 KICS2 KIDINS220 KIF15 KIF2A KIF6 KIFC3 KIT KITLG KLF5 KLHDC1 KLHDC10 KLHL2 KMO KMT2C KPNA6 KRT7 KRT79 KRTAP21-3 KRTAP4-3 L3MBTL2 L3MBTL3 L3MBTL4 LAMA3 LARGE1 LARP4B LCOR LCORL LCP1 LDB2 LDLRAD3 LGMN LHFPL2 LHFPL3 LHFPL6 LHX2 LHX8 LIMCH1 LIMS1 LINGO2 LMNB1 LMNTD1 LMO7 LMTK2 LNPEP LONP2 LONRF2 LPAR6 LPCAT2 LPP LRBA LRIG3 LRMDA LRP1B LRP2 LRRC20 LRRC30 LRRFIP1 LRRTM4 LSAMP LUZP4 LXN LYN LYPD3 MACROD2 MACROH2A1 MAGI1 MAGI2 MAGI3 MALRD1 MAML2 MAML3 MAN1C1 MAP2K5 MAP3K3 MAP3K4 MAP3K7 MAP3K7CL MAP4 MAP4K3 MAP7 MAPK8 MAPKBP1 MARCHF4 MARK1 MAST4 MATN2 MBD5 MBL2 MCF2L2 MCMBP MCOLN2 MCTP1 MCU MCUB MDGA1 MDGA2 MECOM MED1 MED12L MED13 MED13L MED30 MED4 MEGF9 MET METTL15 METTL9 MFAP3 MGAT4A MGAT4C MGLL MGMT MIA3 MICAL1 MICAL2 MICAL3 MIGA1 MIPOL1 MKLN1 MLLT3 MLPH MME MMP3 MOB1A MOGAT1 MORC1 MOV10L1 MPHOSPH9 MROH2A MROH2B MRPL11 MRS2 MS4A4E MSH3 MSR1 MSX2 MT-ND4 MTA3 MTERF1 MTHFD2L MTLN MTO1 MTR MTTP MTUS2 MXD1 MXRA7 MYBPC1 MYCBP2 MYH7B MYO16 MYO18B MYO1A MYO1E MYO1F MYO1H MYO3B MYO5B MYO5C MYO6 MYOF MYOZ2 MYPN MYT1L NAA35 NACA2 NADK2 NAF1 NALCN NALF1 NAMPT NARF NAV3 NBAS NCAM1 NCAM2 NCAPG2 NCEH1 NCKAP5 NCOA2 NCOA3 NDEL1 NDRG3 NDUFA10 NDUFAF6 NDUFS4 NEBL NECTIN3 NEDD4 NEDD4L NEGR1 NEK6 NELL1 NEO1 NETO1 NF2 NFASC NFIA NFX1 NIPA1 NKAIN1 NKAIN2 NKAIN3 NLGN1 NLK NLRP13 NME8 NMNAT3 NMT1 NMUR2 NOP58 NOS1AP NOTCH2 NOTO NOX3 NOX5 NPAS3 NPHP4 NPL NPS NPTX2 NPY5R NR2C1 NR2E3 NR3C2 NR6A1 NRDE2 NREP NRG1 NRG3 NRP1 NRP2 NRSN1 NRXN3 NSL1 NT5C1B NT5DC1 NTM NTNG1 NUB1 NUBPL NUDCD1 NUDT6 NUDT9 NUF2 NUFIP1 NUGGC NUMB NUP205 NUP93 NUP98 NWD2 NXPE4 OAS3 OCA2 OCIAD2 OLR1 OMA1 OPCML OR10H2 OR10Z1 OR1I1 OR2K2 OR2V1 OR4C13 OR4E2 ORC5 OSBPL10 OSBPL1A OSBPL2 OSBPL8 OTOGL OTUD7B OTULINL P3H2 PABPC1L PACRG PAFAH1B1 PAIP2B PALLD PALM2AKAP2 PAM PARD3B PARG PARP12 PARS2 PATJ PBX1 PCBD2 PCCA PCDH15 PCDH19 PCDH7 PCDH9 PCGF5 PCNX1 PCSK1 PCSK5 PCSK6 PDE10A PDE1A PDE1C PDE4B PDE4D PDE6C PDE7B PDGFC PDGFRL PDIA5 PDS5A PDSS1 PDSS2 PDZD9 PDZRN3 PEAK1 PEBP4 PELI2 PEX5L PHACTR1 PHC2 PHC3 PHF20L1 PHF21A PHF24 PHF3 PHLDB2 PI15 PI16 PIAS1 PIAS2 PIBF1 PID1 PIEZO2 PIK3C2G PIP4K2A PIP4P2 PIWIL2 PKD1L1 PKD2L2 PLAC8 PLAT PLAU PLB1 PLCB1 PLCB4 PLCE1 PLCG2 PLCH1 PLCL1 PLCL2 PLCXD3 PLD5 PLEKHA5 PLEKHA7 PLEKHG7 PLEKHM3 PLGRKT PLIN3 PLK4 PLOD2 PLPP6 PLPPR4 PLSCR2 PLXNA1 PLXNA4 PLXNC1 PMEPA1 PNPLA7 PNPT1 POGK POT1 POU6F2 PPEF2 PPFIA2 PPFIBP1 PPM1H PPP1CB PPP1R12B PPP1R14C PPP1R14D PPP1R3A PPP1R42 PPP2R2A PRAG1 PRDM10 PRDM16 PRDM2 PRELID2 PREX1 PREX2 PRICKLE2 PRKAR2A PRKCH PRKG1 PRKG2 PRKN PRMT6 PRPF40A PRRC2B PRRC2C PRSS12 PRTG PRXL2C PSD3 PSMA4 PSMB1 PSMB7 PTAR1 PTCD2 PTGER3 PTK2B PTP4A2 PTPN1 PTPN11 PTPRE PTPRM PTPRN2 PTPRR PTPRT PUDP PUM1 PUM2 PWWP3A PXDNL PXYLP1 PYGL PYROXD2 R3HDM2 RAB27B RAB28 RAB33B RAB35 RAB5A RAB6B RAB8B RABGAP1L RAD50 RAD51B RAD54L2 RAF1 RAI2 RALA RALGAPA1 RANBP17 RAPGEF2 RAPGEF4 RAPGEF5 RARB RASGRF1 RASSF8 RBBP8 RBFOX1 RBM17 RBM26 RBM28 RBM6 RBMS1 RBMS3 RBPJ RCAN1 RCAN2 REPS2 REV1 RFC1 RFLNA RFX4 RGMB RHEB RHOBTB1 RICTOR RIMBP2 RIMS2 RIPK2 RIPOR2 RIPOR3 RNASEH2B RND1 RNF13 RNF150 RNF17 RNF170 RNF175 RNF19B RNGTT RNLS ROBO1 ROBO2 ROR2 RORA ROS1 RP1 RPAP2 RPF2 RPH3A RPL11 RPS29 RPS6KA6 RPS6KL1 RRAS2 RREB1 RRM1 RRP15 RSPRY1 RTCA RTCB RTN1 RTN4 RUFY3 RUNX1 RUNX2 RXRG RYR3 SAMM50 SAMSN1 SAMTOR SARAF SASH1 SAV1 SAXO6 SBF2 SBSPON SCAF4 SCAPER SCD5 SCFD2 SCN11A SCN2A SCN8A SCUBE2 SDC2 SDC4 SDK1 SEC13 SEC24D SEL1L SEL1L2 SEM1 SEMA3A SEMA6D SEPHS1 SERINC3 SERPINB10 SERPING1 SESN1 SFI1 SFXN5 SGCD SGCG SGCZ SGF29 SGK1 SGK3 SGMS2 SH3GL2 SH3PXD2A SH3RF2 SH3YL1 SHC3 SHISA9 SHLD1 SHROOM3 SHTN1 SIDT1 SIK2 SIK3 SIL1 SIPA1L1 SIRT2 SKAP2 SKIL SLA SLAIN2 SLC10A2 SLC10A7 SLC12A1 SLC12A5 SLC13A3 SLC14A2 SLC15A1 SLC16A7 SLC17A2 SLC17A4 SLC1A3 SLC1A6 SLC20A2 SLC22A23 SLC24A2 SLC25A37 SLC25A48 SLC26A11 SLC26A8 SLC27A6 SLC2A12 SLC30A10 SLC30A8 SLC35F1 SLC35F2 SLC35F5 SLC38A11 SLC39A11 SLC39A9 SLC41A2 SLC41A3 SLC44A5 SLC4A4 SLC4A8 SLC6A11 SLC9B2 SLCO3A1 SMAD1 SMAD2 SMC1B SMIM17 SMIM20 SMIM23 SMIM31 SNRK SNTG1 SNTG2 SNX24 SNX29 SNX7 SNX9 SOAT1 SORCS3 SOX30 SOX5 SOX6 SPAG16 SPAG17 SPAG6 SPATA13 SPATA7 SPIDR SPOCK1 SPOCK3 SPOP SPTLC1 SRD5A1 SRI SSR3 SSX2IP ST13 ST18 ST3GAL4 ST3GAL5 ST6GALNAC3 STAB2 STAMBPL1 STEAP4 STK10 STK3 STK32B STK33 STK35 STK38L STMN2 STN1 STPG2 STS STT3A STX11 STX12 STX8 STXBP6 SUMF1 SUMO1 SUPT20H SV2B SVEP1 SYN2 SYN3 SYNDIG1 SYNE1 SYNE2 SYNJ1 SYPL1 SYT16 SYT9 TAB2 TAF1 TAF2 TAFA1 TANC2 TAOK1 TARS1 TAS2R16 TASOR TASP1 TBC1D1 TBC1D19 TBC1D5 TBC1D7 TBCA TBCE TBX18 TCERG1L TCF20 TCF4 TCP10L TCP11 TEK TENM2 TENM4 TENT4B TENT5A TET1 TET2 TEX30 TFAP2D TG TGM4 TGM6 THBS2 THRB THSD4 THSD7A THSD7B TIA1 TIAL1 TIAM1 TIAM2 TIMM9 TIPIN TK2 TLL1 TLR10 TM4SF18 TM9SF3 TM9SF4 TMBIM6 TMC1 TMC2 TMCC3 TMED7 TMEFF2 TMEM132C TMEM132D TMEM135 TMEM154 TMEM156 TMEM178A TMEM178B TMEM209 TMEM215 TMEM216 TMEM232 TMEM242 TMEM26 TMEM260 TMEM45A TMEM64 TMPRSS7 TMTC1 TMX1 TNC TNFRSF11A TNFRSF19 TNFSF10 TNIK TNRC6A TNRC6B TOM1L2 TOR1AIP1 TOX2 TP63 TPH1 TPH2 TPK1 TPPP TRAF5 TRAPPC6B TRAPPC9 TRAT1 TRDN TREH TRHDE TRIB3 TRIM4 TRIM68 TRIO TRMT10A TRPC5 TRPC6 TRPM3 TRPM6 TRUB1 TSEN2 TSHZ2 TSPAN5 TSPAN9 TTC28 TTC39C TTC5 TTLL11 TTN TTR TUBB8 TUBD1 TULP4 TXK TXNDC9 TXNL1 TXNRD1 TYR TYW1B UBAC2 UBE2B UBE2D2 UBE2F UBE3B UBQLN1 UBR5 UBTD2 UBXN2A UEVLD UGCG UGT3A1 UGT8 UHMK1 UHRF2 UNC13C UNC5C UPP1 UQCC1 URB1 USP22 USP24 USP32 USP50 USP7 UST UTP4 UTRN UVRAG VAV3 VDAC1 VEZT VNN2 VPS13B VPS13D VPS54 VRK1 VTCN1 VWA3A VWCE WDFY2 WDFY3 WDPCP WDR19 WDR26 WDR27 WDR49 WDR59 WDR62 WDR7 WDR72 WDR86 WFDC8 WNT5A WNT7A WSCD2 WWP1 WWTR1 XKR4 XKR6 XPO5 XPR1 XRN1 YJU2B YLPM1 YTHDC2 ZBTB2 ZBTB20 ZBTB34 ZBTB40 ZBTB49 ZBTB8A ZC3H11D ZC3H13 ZC3H15 ZC3H18 ZCCHC4 ZDBF2 ZDHHC14 ZDHHC2 ZDHHC21 ZDHHC3 ZDHHC7 ZEB2 ZFAND3 ZFPM2 ZFR2 ZGRF1 ZIM2 ZKSCAN3 ZMAT3 ZMAT4 ZMPSTE24 ZMYM4 ZNF107 ZNF177 ZNF208 ZNF215 ZNF248 ZNF283 ZNF318 ZNF366 ZNF384 ZNF385D ZNF407 ZNF429 ZNF462 ZNF519 ZNF521 ZNF560 ZNF568 ZNF570 ZNF589 ZNF621 ZNF704 ZNF710 ZNF717 ZNF730 ZNF800 ZNF827 ZNF880 ZNF883 ZNF92 ZNF98 ZNG1E ZNRF2 ZRANB1 ZSCAN20 ZSWIM5 ZWINT ZZEF1
Column: 41598_2021_3983_MOESM4_ESM.xlsx-S3_MF_NoD_Selected_Min3Reps_Spe-Unnamed_33
Caption: is shown in Table 5 and the resulting datasets are available as Supplementary Tables S1–**S3**  Supplementary Table S3

Genes (1817): A2ML1 AAMDC AAR2 ABCA13 ABCD3 ABI3BP ABLIM1 ABLIM3 ABRACL ABRAXAS2 ABTB3 ACADM ACBD6 ACOT12 ACP3 ACSL1 ACSL3 ACSM3 ACSM6 ACSS3 ACTRT3 ACVR1C ACVR2A ADA2 ADAM12 ADAM22 ADAMTS15 ADAMTS17 ADAMTS18 ADAMTS20 ADAMTS5 ADAMTSL1 ADARB2 ADCY2 ADCY5 ADD1 ADD2 ADGB ADGRA3 ADGRB3 ADGRD1 ADGRG6 ADGRL2 ADGRL3 ADH6 ADK AFDN AFF3 AFG2A AGBL1 AGBL4 AGMO AGO4 AGPS AGR2 AHCYL2 AHR AIG1 AIM2 AKAP11 AKAP12 AKAP19 ALAS1 ALDH1A1 ALDH1A2 ALDH1L2 ALDH8A1 ALG14 ALK AMOTL1 AMPH AMY1C ANAPC1 ANK1 ANK3 ANKAR ANKEF1 ANKFN1 ANKRD17 ANKRD18B ANKRD26 ANKRD31 ANKRD44 ANKRD7 ANKS1A ANKS1B ANKS6 ANO3 ANO5 ANO6 ANXA1 ANXA11 ANXA13 ANXA2 ANXA5 AP3S1 AP4S1 APBB1IP APBB2 APOB AQP12B AR ARAP2 AREG ARFGEF2 ARHGAP10 ARHGAP12 ARHGAP15 ARHGAP18 ARHGAP20 ARHGAP21 ARHGAP32 ARHGAP35 ARHGAP6 ARHGEF28 ARHGEF3 ARHGEF37 ARID1B ARID4B ARK2C ARL11 ARL14EPL ARL15 ARMC9 ARNT2 ARPC5 ASAP1 ASB3 ASCC1 ASIC2 ASPG ASTN1 ASTN2 ATF7-NPFF ATF7IP2 ATL1 ATP10B ATP11B ATP1A1 ATP2A2 ATP8A2 ATP8B1 ATP8B4 ATPSCKMT ATXN7L1 AUTS2 AVPR1A B3GAT2 B4GALT6 BACE2 BACH1 BACH2 BANF2 BATF3 BAZ1A BBX BCAS1 BCAS4 BIN2 BLMH BLNK BLOC1S2 BMAL1 BMP2 BMP2K BNIP5 BORA BRAF BRINP1 BRINP2 BRIP1 BRMS1L BTD BTF3L4 BTLA BTNL9 C10orf120 C16orf89 C16orf96 C1GALT1 C1RL C1orf87 C4orf54 C5orf46 C6orf118 C7orf25 C9 CA10 CA13 CA5A CA8 CAB39 CABIN1 CACHD1 CACNA1C CACNA1D CACNA2D3 CACNA2D4 CACNG1 CACNG5 CADM1 CADPS CADPS2 CALD1 CALN1 CAMK1G CAMK2D CAMTA1 CANX CAPZA2 CARD10 CARD18 CASC3 CASP14 CASP7 CASR CAST CATSPERT CAV2 CAVIN4 CBFB CBLB CC2D2A CCBE1 CCDC149 CCDC158 CCDC18 CCDC181 CCDC196 CCDC3 CCDC30 CCDC83 CCDC85A CCDC91 CCM2 CCR2 CCSER1 CCT4 CCT6B CD276 CD46 CDC123 CDC42 CDC42BPA CDCA7 CDH10 CDH12 CDH13 CDH18 CDH19 CDH23 CDH8 CDIN1 CDK15 CDK19 CDKAL1 CDKN1B CDYL CECR2 CELA2A CELF2 CEMIP2 CENPP CEP128 CEP162 CEP78 CEP85L CERT1 CFAP210 CFAP299 CFAP61 CFAP95 CFAP97D2 CFTR CHD6 CHEK2 CHN1 CHRDL1 CHRM3 CHRNA1 CHRNA5 CHRNA9 CHRNB3 CHSY3 CHTOP CIDEA CIMIP2B CIMIP6 CIT CKS2 CLASP1 CLEC16A CLK4 CLN5 CLNS1A CLYBL CMC1 CMKLR1 CMTM7 CNBD1 CNGA3 CNIH3 CNKSR2 CNNM1 CNOT7 CNTN3 CNTN6 CNTNAP2 CNTNAP5 COA1 COG2 COG6 COL14A1 COL19A1 COL21A1 COL24A1 COL25A1 COL4A1 COLEC12 COLQ COPB1 CORO2B COX10 COX7A2L CPAMD8 CPAP CPED1 CPNE3 CPNE4 CPNE5 CPO CPS1 CPXM2 CRACR2A CRB1 CREM CRPPA CRTC3 CRY2 CRYAB CRYGD CRYL1 CSHL1 CSMD1 CSMD3 CT47A1 CTHRC1 CTIF CTNNA2 CTNNA3 CTNND2 CTPS2 CUBN CUL1 CUL4A CUL5 CUX2 CXADR CXCR4 CYBRD1 CYLD CYP20A1 CYP39A1 CYP4F12 CYP7B1 CYYR1 DAB1 DAB2IP DACH1 DACH2 DAO DAPK2 DCAF1 DCBLD2 DCC DCDC1 DCLRE1A DCP1A DDAH1 DDO DDX4 DDX50 DEFB126 DENND1A DENND2B DENND6A DEPTOR DERA DEUP1 DGKB DGKD DGKH DGKI DHX15 DIAPH3 DIP2B DIP2C DIPK1A DIPK2A DIRAS2 DLEU7 DLG2 DLGAP1 DLST DMRT2 DMXL1 DNAAF11 DNAH5 DNAH8 DNAH9 DNAI4 DNAI7 DNAJA2 DNAJB1 DNAJC1 DNAJC15 DNAJC16 DNAJC6 DNER DNM3 DNMT3L DOCK10 DOCK2 DOCK5 DOCK9 DOK5 DOP1B DPH5 DPP10 DPP4 DPP9 DPPA4 DPY19L2 DPY19L3 DPYD DPYS DRC11 DRC7 DRD3 DSCAM DSE DSEL DSG3 DSTYK DUSP10 DYNC1H1 DYNC1I2 DYNC1LI1 DZANK1 EARS2 EBF1 ECPAS EDAR EDEM3 EDIL3 EDNRB EED EEF1A1 EEF2K EEPD1 EFCAB12 EFCAB13 EFCAB5 EFHB EFHC1 EFHD1 EFNA5 EFR3A EFR3B EGFR EHD4 EIF1AX EIF2B3 EIF3E EIF4A3 EIF5 ELAPOR2 ELAVL1 ELAVL4 ELF2 ELF3 ELMO1 EMB EMC2 EMCN EMSY ENPP6 ENTHD1 ENTPD1 ENTREP1 EPB41L4A EPB41L4B EPHA10 EPHA3 EPHA5 EPHA6 EPM2A ERBB4 ERBIN ERCC6 EREG ERG ERP44 ESR1 ESR2 ETV1 EVA1A EVI5 EXOC2 EXOC4 EXOC6 EXOSC1 EXOSC7 EYA1 EYA2 EYS EZH2 F13A1 FAIM FAM107B FAM117B FAM124B FAM133A FAM149A FAM185A FAM186B FAM187B FAM216B FAM222A FAM227B FANCM FARP1 FARS2 FARSB FAS FBXL2 FBXL4 FBXL7 FBXO27 FBXO9 FBXW12 FBXW4 FBXW7 FBXW8 FCF1 FCHSD2 FDCSP FER1L6 FGF12 FGF2 FGF7 FGL1 FHIP1A FHIT FHOD3 FIGN FILIP1 FILIP1L FLRT2 FMN2 FMNL3 FN1 FNBP1 FNBP1L FNDC3A FNTB FOXF2 FOXI2 FOXK2 FOXN3 FOXP2 FRAS1 FREM3 FRMD3 FRMD4B FRMD6 FRY FSCN1 FSHR FSIP2 FTO FUT8 FYN FZD6 GAB1 GABBR2 GABPB1 GABRB2 GABRR2 GADL1 GALNT10 GALNT2 GALNT8 GALNTL6 GALR1 GAN GAREM1 GATM GBA3 GBE1 GBP5 GCLC GCNT1 GDPD1 GFM2 GHR GHSR GIGYF2 GJA1 GLIS1 GLIS3 GMDS GMNC GNA13 GNAI1 GNAL GNAO1 GNAQ GNB1 GOLGA8B GOPC GPAM GPAT3 GPC5 GPC6 GPD1L GPNMB GPR12 GPR139 GPR141 GPR37 GPR39 GRAMD1B GRB10 GRB14 GRIA1 GRID1 GRID2 GRIK1 GRIK2 GRIN2A GRIN2B GRIN3A GRIP1 GRK3 GRK4 GRM3 GRM5 GRM7 GRM8 GRPEL1 GRPR GRXCR2 GSK3B GSTA4 GTF3C3 GTF3C5 GTSE1 GULP1 GUSB HABP2 HACD1 HACD3 HADHB HAPLN1 HDLBP HEATR5A HEPHL1 HERPUD2 HFM1 HGD HHAT HHIPL2 HHLA2 HIF1AN HIKESHI HLF HMCN1 HMGCLL1 HMGN3 HNF4G HNMT HNRNPC HNRNPCL1 HNRNPUL1 HOMER1 HOMEZ HOPX HOXD10 HPSE2 HS3ST1 HS3ST4 HS6ST2 HS6ST3 HSD17B4 HSDL2 HSPA12A HTR1E HTR4 HTT HUNK HYCC1 ICA1 ICE1 ICMT ID2 IDH1 IFI44 IFNGR1 IFT52 IFT81 IFT88 IGF1 IGF2BP2 IGFBPL1 IGSF11 IKZF4 IL13RA2 IL16 IL18 IL1RAP IL1RAPL2 IL22RA2 IL2RA IMMP2L IMMT IMPG2 INHBA INO80 INSC IPMK IPO11 IPO5 IQCH IQSEC1 IRAK1BP1 IRF4 IRS1 IRX1 ITGA9 ITGB1 ITGBL1 ITPR1 ITPR2 ITSN2 IWS1 JAG1 JAK2 JAK3 JAKMIP2 JDP2 JPH3 KALRN KANK4 KANSL2 KAZN KCNA2 KCNB1 KCNC2 KCND2 KCNE4 KCNH5 KCNIP1 KCNIP3 KCNIP4 KCNK2 KCNMA1 KCNMB4 KCNN2 KCNS3 KCNT2 KCTD1 KCTD6 KCTD8 KDM2B KDM5B KDM5C KDM6A KHDRBS3 KIAA0319 KIAA0408 KIAA1217 KICS2 KIF15 KIF2A KIF6 KIFC3 KIT KITLG KLF5 KLHDC1 KLHDC10 KLHL13 KLHL2 KMO KMT2C KPNA6 KRT7 KRT79 L3MBTL2 L3MBTL3 L3MBTL4 LAMA1 LAMA3 LARGE1 LARP4B LATS2 LCOR LCORL LCP1 LDB2 LDLRAD3 LGMN LHFPL2 LHFPL3 LHFPL6 LHX2 LHX8 LIMCH1 LIMS1 LINGO2 LMNB1 LMNTD1 LMO7 LMTK2 LNPEP LONP2 LONRF2 LPCAT2 LPP LRBA LRIG3 LRMDA LRP1B LRP2 LRRC20 LRRFIP1 LRRTM4 LSAMP LTN1 LUZP2 LXN LYLDT1 LYN LYPD3 LYPD6B LYPD8 MACROD2 MACROH2A1 MAGEB16 MAGI1 MAGI2 MAGI3 MALRD1 MAML2 MAML3 MAN1A2 MAN1C1 MAP2K5 MAP3K10 MAP3K3 MAP3K4 MAP3K7 MAP3K7CL MAP4 MAP4K3 MAP7 MAPK8 MAPKBP1 MAPRE3 MARCHF4 MARK1 MAST4 MATN2 MBD5 MBL2 MC2R MCF2L2 MCMBP MCOLN2 MCTP1 MCTP2 MCU MCUB MDGA1 MDGA2 MECOM MED1 MED12L MED13 MED13L MED15 MED30 MED4 MEGF9 MET METTL15 MFAP3 MGAT4A MGAT4C MGLL MGMT MIA3 MICAL1 MICAL2 MICAL3 MIGA1 MIPOL1 MKLN1 MLLT3 MLPH MME MMP17 MMP3 MOB1A MOGAT1 MON1B MORC1 MOV10L1 MPHOSPH9 MROH2A MROH2B MRPL11 MRS2 MS4A4E MSH3 MSR1 MSRA MSX2 MTA3 MTDH MTERF1 MTHFD2L MTLN MTO1 MTR MTTP MTUS2 MUC19 MXD1 MXRA5 MXRA7 MYBPC1 MYCBP2 MYH7B MYO16 MYO18B MYO1A MYO1E MYO1F MYO1H MYO3B MYO5B MYO5C MYO6 MYOD1 MYOF MYOZ2 MYPN MYT1L NAA35 NAALADL2 NADK2 NAF1 NALCN NALF1 NAMPT NAV3 NBAS NCAM1 NCAM2 NCAPG2 NCEH1 NCKAP5 NCOA2 NCOA3 NDEL1 NDFIP1 NDRG3 NDUFA10 NDUFAF6 NDUFS4 NEBL NECAB1 NECTIN3 NEDD4 NEDD4L NEGR1 NEK6 NELL1 NEO1 NETO1 NF1 NF2 NFASC NFE2L2 NFIA NFX1 NIPA1 NIPSNAP3A NKAIN1 NKAIN2 NKAIN3 NLGN1 NLK NLRP13 NME8 NMNAT3 NMT1 NMUR2 NOL4 NOP58 NOS1AP NOTCH2 NOTO NOX3 NOX5 NPAS3 NPHP4 NPL NPS NPTX2 NPY1R NPY5R NR2C1 NR2E3 NR3C2 NR6A1 NRDE2 NREP NRG1 NRG3 NRP1 NRP2 NRSN1 NRXN3 NT5C1B-RDH14 NT5DC1 NTM NTNG1 NUB1 NUBPL NUDCD1 NUDT6 NUDT9 NUFIP1 NUGGC NUMB NUP205 NUP93 NUP98 NWD2 NXPE4 OAS3 OCA2 OCIAD2 OLR1 OMA1 OPCML OR10Z1 OR1I1 OR2K2 OR2V1 OR4E2 OR4K13 OR5B3 ORC5 OSBPL10 OSBPL1A OSBPL2 OSBPL8 OSTF1 OSTM1 OSTN OTOA OTOGL OTUD7B OTULINL P3H2 PABPC1L PACRG PAFAH1B1 PAIP2B PALLD PALM2AKAP2 PAM PARD3B PARG PARP12 PARS2 PATJ PAX3 PBX1 PCBD2 PCCA PCDH15 PCDH17 PCDH18 PCDH19 PCDH7 PCDH9 PCGF5 PCLO PCNX1 PCSK1 PCSK5 PCSK6 PDE10A PDE1A PDE1C PDE4B PDE4D PDE6C PDE7B PDGFC PDGFD PDGFRL PDIA5 PDS5A PDSS1 PDSS2 PDZD9 PDZRN3 PEBP4 PELI2 PEX5L PHACTR1 PHC2 PHC3 PHF20L1 PHF21A PHF24 PHF3 PHLDB2 PI15 PI16 PIAS1 PIAS2 PIBF1 PID1 PIEZO2 PIK3C2G PIM1 PIP4K2A PIP4P2 PIWIL2 PKD1L1 PKD2L2 PLAC8 PLAG1 PLAT PLAU PLB1 PLCB1 PLCB4 PLCE1 PLCG2 PLCH1 PLCL1 PLCL2 PLCXD3 PLD5 PLEKHA5 PLEKHA7 PLEKHG7 PLEKHM3 PLGRKT PLIN3 PLK4 PLOD2 PLPPR1 PLPPR4 PLSCR2 PLSCR5 PLXNA1 PLXNA4 PLXNC1 PMEPA1 PNPLA4 PNPLA7 PNPT1 POGK POT1 POTEA POU6F2 PPEF2 PPFIA2 PPFIBP1 PPM1H PPP1CB PPP1R12B PPP1R14C PPP1R14D PPP1R3A PPP1R42 PPP2R2A PRAG1 PRDM10 PRDM14 PRDM16 PRDM2 PRELID2 PREX1 PREX2 PRICKLE2 PRKAR2A PRKCH PRKG1 PRKG2 PRKN PRKX PRMT6 PRPF40A PRRC2B PRRC2C PRSS12 PRTG PRUNE2 PRXL2C PSD3 PSMB1 PSMB7 PTAR1 PTCD2 PTGER3 PTK2B PTP4A2 PTPN1 PTPN11 PTPRE PTPRK PTPRM PTPRN2 PTPRR PTPRT PUDP PUM1 PUM2 PWWP3A PXDNL PXYLP1 PYGL PYROXD2 RAB27B RAB28 RAB33B RAB35 RAB5A RAB6B RAB8B RABGAP1L RAD50 RAD51B RAD54L2 RAF1 RAI2 RALA RALGAPA1 RALGPS1 RANBP17 RAP2A RAPGEF2 RAPGEF4 RAPGEF5 RARB RASGRF1 RASSF3 RASSF8 RB1 RBBP8 RBFOX1 RBM17 RBM26 RBM28 RBM6 RBMS1 RBPJ RCAN1 RCAN2 REEP1 REPS2 REV1 RFC1 RFLNA RFX4 RGMB RGS5 RHEB RHOBTB1 RHPN2 RICTOR RIMBP2 RIMS2 RIMS4 RIPK2 RIPOR2 RIPOR3 RNASEH2B RND1 RNF13 RNF150 RNF17 RNF170 RNF175 RNF19B RNF213 RNGTT RNLS ROBO1 ROBO2 ROR2 RORA ROS1 RP1 RPAP2 RPF2 RPH3A RPL11 RPL7 RPS29 RPS6KA6 RPS6KL1 RRAS2 RREB1 RRM1 RRP15 RSPRY1 RTCA RTCB RTN1 RTN4 RUFY3 RUNX1 RUNX1T1 RUNX2 RXRG RYR3 SAMD12 SAMM50 SAMSN1 SAMTOR SARAF SASH1 SATB2 SAV1 SAXO6 SBF2 SBSPON SCAF4 SCAPER SCD5 SCFD2 SCN11A SCN2A SCN8A SCUBE2 SDC2 SDC4 SDK1 SEC13 SEC23IP SEC24D SEL1L SEL1L2 SEM1 SEMA3A SEMA6D SEPHS1 SERINC3 SERPINB10 SERPING1 SERPINI1 SESN1 SFI1 SFXN5 SGCD SGCG SGCZ SGF29 SGK1 SGK3 SGMS2 SH3BGRL2 SH3GL2 SH3PXD2A SH3RF2 SH3YL1 SHC3 SHC4 SHISA9 SHLD1 SHROOM3 SHTN1 SIDT1 SIGLECL1 SIK2 SIK3 SIL1 SIPA1L1 SIRT2 SKAP2 SKIC8 SKIL SLAIN2 SLC10A2 SLC10A7 SLC12A1 SLC12A5 SLC13A1 SLC13A3 SLC14A2 SLC15A1 SLC16A7 SLC17A2 SLC17A4 SLC1A3 SLC1A6 SLC20A2 SLC22A23 SLC24A2 SLC25A12 SLC25A37 SLC25A48 SLC26A8 SLC27A6 SLC2A12 SLC30A10 SLC30A8 SLC35A3 SLC35F1 SLC35F2 SLC35F5 SLC36A4 SLC38A11 SLC39A11 SLC39A9 SLC41A2 SLC41A3 SLC44A5 SLC45A1 SLC4A4 SLC4A8 SLC6A11 SLC8A1 SLC9B2 SLC9C2 SLCO3A1 SMAD1 SMAD2 SMC1B SMCHD1 SMIM17 SMIM20 SMIM23 SMIM31 SNRK SNTG1 SNTG2 SNX24 SNX29 SNX7 SOAT1 SORCS3 SOX30 SOX5 SOX6 SP2 SPAG16 SPAG17 SPAG6 SPATA1 SPATA13 SPATA6L SPATA7 SPIDR SPOCK1 SPOCK3 SPOP SPRY2 SPTLC1 SRD5A1 SRGAP3 SRI SS18 SSPN SSR3 SSX2IP ST13 ST18 ST20-MTHFS ST3GAL4 ST3GAL5 ST6GALNAC3 ST7 ST8SIA4 STAB2 STAMBPL1 STARD13 STEAP4 STK10 STK3 STK32B STK33 STK35 STK38L STMN2 STN1 STPG2 STPG4 STS STT3A STX11 STX12 STX8 STXBP6 SUMF1 SUMO1 SUPT20H SUSD4 SV2B SVEP1 SYN2 SYN3 SYNDIG1 SYNE1 SYNE2 SYNJ1 SYNJ2 SYPL1 SYT16 SYT9 TAB2 TAF1 TAF1D TAF2 TAFA1 TAGAP TAMALIN TANC2 TANGO6 TAOK1 TARS1 TASOR TASP1 TBC1D1 TBC1D19 TBC1D22A TBC1D5 TBC1D7 TBC1D9 TBCA TBCE TBX18 TCERG1L TCF20 TCF4 TCHP TCP10L TCP11 TEK TENM2 TENM4 TENT4B TENT5A TET1 TET2 TEX30 TFAP2B TFAP2D TG TGM4 TGM6 THBS2 THRB THSD4 THSD7A THSD7B TIA1 TIAL1 TIAM1 TIAM2 TIMM9 TIPIN TK2 TLL1 TLL2 TLR10 TM4SF18 TM9SF4 TMBIM6 TMC1 TMC2 TMCC3 TMED7 TMEFF2 TMEM132C TMEM132D TMEM135 TMEM14B TMEM154 TMEM156 TMEM178A TMEM178B TMEM209 TMEM215 TMEM216 TMEM232 TMEM242 TMEM26 TMEM260 TMEM45A TMEM64 TMEM71 TMPRSS7 TMTC1 TMX1 TNC TNFRSF11A TNFRSF19 TNFSF10 TNIK TNRC6A TNRC6B TOB2 TOM1L2 TOPAZ1 TOR1AIP1 TOX2 TP63 TPH1 TPH2 TPK1 TPP2 TPPP TPST1 TRAF5 TRAPPC6B TRAPPC9 TRAT1 TRDN TREH TRHDE TRIB3 TRIM2 TRIM36 TRIM4 TRIM68 TRIO TRMT10A TRPC5 TRPC6 TRPM3 TRPM6 TRUB1 TSEN2 TSHZ2 TSPAN3 TSPAN5 TSPAN9 TTC28 TTC39C TTC5 TTC6 TTLL11 TTN TTR TUB TUBB8 TUBD1 TUFT1 TULP4 TUT4 TXK TXNDC9 TXNL1 TXNRD1 TYR TYW1B UBAC2 UBE2B UBE2D2 UBE2F UBE3B UBQLN1 UBR5 UBTD2 UBXN2A UEVLD UFM1 UGCG UGT3A1 UGT8 UHMK1 UHRF2 UNC13C UNC5C UPP1 UQCC1 URB1 USP22 USP24 USP32 USP50 USP7 UST UTP4 UTRN UVRAG VAMP7 VAV3 VDAC1 VEZT VGLL3 VNN2 VPS13B VPS13D VPS54 VRK1 VTCN1 VWA3A VWCE WDFY2 WDFY3 WDPCP WDR12 WDR19 WDR26 WDR27 WDR49 WDR59 WDR62 WDR7 WDR72 WDR86 WFDC8 WNT5A WNT7A WSCD2 WWP1 WWTR1 XKR4 XKR6 XPNPEP1 XPO5 XPR1 XRN1 YJU2B YLPM1 YTHDC2 ZBTB2 ZBTB20 ZBTB40 ZBTB49 ZBTB8A ZC3H11D ZC3H13 ZC3H15 ZC3H18 ZCCHC4 ZCWPW2 ZDBF2 ZDHHC14 ZDHHC2 ZDHHC21 ZDHHC3 ZDHHC7 ZEB2 ZFAND3 ZFPM2 ZFR2 ZFYVE16 ZGRF1 ZIM2 ZKSCAN3 ZMAT3 ZMAT4 ZMPSTE24 ZMYM4 ZNF107 ZNF208 ZNF215 ZNF248 ZNF283 ZNF318 ZNF366 ZNF384 ZNF385C ZNF385D ZNF407 ZNF429 ZNF462 ZNF496 ZNF519 ZNF521 ZNF559-ZNF177 ZNF560 ZNF568 ZNF570 ZNF589 ZNF621 ZNF704 ZNF710 ZNF717 ZNF730 ZNF800 ZNF827 ZNF880 ZNF883 ZNF92 ZNF98 ZNG1E ZNRF2 ZRANB1 ZSCAN20 ZSWIM5 ZWINT ZZEF1
Column: 41598_2021_3983_MOESM4_ESM.xlsx-S3_MF_NoD_Selected_Min3Reps_Spe-Unnamed_43
Caption: is shown in Table 5 and the resulting datasets are available as Supplementary Tables S1–**S3**  Supplementary Table S3

Paper: PMC8741825 (part 3 of 3)
